Paper: PMC12402842 (part 2 of 3)
Gene lists read by software from the paper's tables and supplementary files (Rummagene). Names were converted to human gene symbols, whatever the organism studied; row order is not kept.

Column: ANIE-64-e202510412-s005.xlsx-A4-gene_name
Genes (708): TTR, PLD3, SEC13, ADH5, HIBCH, EPB41L1, HNRNPUL1, MAP2, SYT1, NES, RELCH, LCN2, SERPINI1, ACTN4, LONP1, RPS27, ATP5F1B, UBA1, PPM1B, FUS, LDHB, PDCD6IP, GFPT1, PYM1, HSPA1L, COXFA4, PSMA5, NDRG1, MYH9, SERPINB6, DSG1, DPYSL3, RPLP2, AHCY, APOD, PEBP1, SNRPD2, NDUFA5, MYO18A, EEF1A1, RPL23, TCP1, SPOCK2, EIF3J, ZRANB2, MARCKS, MARCKSL1, ADD1, HYOU1, RPL27, VCP, AKAP12, SDHA, RPS5, SET, ACAT2, CENPV, ALB, CAND1, RPL3, PPM1A, CYB5B, DSTN, TXN, FXYD6, GAPDH, RUVBL1, LMNA, RPS8, H3-5, HMGB1, HSP90AB1, RPL4, REEP5, RPL15, SFPQ, ETFB, RPL32, LRPAP1, RAN, HNRNPD, RUFY3, EEA1, ARL6IP5, UBLCP1, PRDX4, NDUFB8, NAP1L1, NUCKS1, SUMO2, LGALS3BP, ATP1A1, TIMP1, PPP2R1A, PRDX3, SF3B2, HNRNPK, TPI1, TXNDC12, PURA, TUBB3, ACTA1, COX4I1, RCN2, GPI, STIP1, TLN1, PTPRN, VAMP2, CYB561, ATP5PD, FKBP7, NPY, HMGN4, CACNA2D1, GDI1, CTSD, CAPZA2, YTHDF3, HSPA8, MDH1, STX1A, PLEC, NUSAP1, KHDRBS1, PRNP, DYNC1LI2, CYP11A1, ST13, RPS3A, FKBP1A, FAM169A, GADD45GIP1, S100B, TPT1, ATP5IF1, EEF1G, PML, IGF2R, CALU, RPL22, EWSR1, DAG1, CNPY4, CAPRIN1, SRSF1, RAB6B, MTAP, SERBP1, WBP2, YWHAQ, TGM2, ANXA1, GLOD4, QPRT, APOC3, CFL1, RPS17, PDIA3, PCSK1, PALM2AKAP2, MACF1, HSDL2, RAP1GDS1, HRG, NEFL, SDF4, CSE1L, COX17, PRDX6, PRUNE2, CNOT12, MATR3, TJP2, GANAB, GRPEL1, RACK1, PHOX2B, MAP1B, VSNL1, PTGES3, IPO5, TUBB6, HUWE1, CTSB, RBP1, ILF3, EIF3D, PRDX2, NDUFAB1, FLNA, CSTB, KRT18, RSF1, SUCLG2, HNRNPM, AKR1A1, TXN2, COX6B1, QDPR, CCT2, HSPA1B, SRSF3, EFTUD2, OS9, KIF5A, AK1, BASP1, NAPA, DKK3, SRRM1, G6PD, PPP1R1B, EEF1A2, MRPS34, RPL36A, PCMT1, HNRNPAB, HNRNPC, ATOX1, TIMM13, CLGN, TXNDC17, YWHAE, MAPK8IP3, ALCAM, LTBP1, PGRMC2, KANK4, VDAC3, GOLGB1, CTNND1, GNAO1, SYAP1, VCL, MDH2, NDUFV3, TMOD3, GON7, RPS20, VDAC2, AKAP9, TUBB, HSPA6, PTMS, H2AZ1, HSPA9, RAB15, HSP90B1, SNRPC, GLG1, RPS23, PDHA1, RPS13, VAPB, ELOC, ALDOC, ARHGDIA, EEF1D, HNRNPR, SRRM2, ATP5F1A, ADM, PKM, GATD3, EFHD2, TUBB4B, HNRNPA3, CD44, RPS29, NSFL1C, PRKAR2B, TMEM43, MRPS18B, CAP1, PCBP1, USO1, FDX1, SAFB, FKBP4, COPG2, ANP32B, SERPINA1, HEBP1, GC, CPE, ENO1, TP53BP1, YWHAZ, EPN1, SH3BGR, USP5, DDC, DYNC1LI1, SCN2A, FBXO2, PPP1R9B, FAM114A1, ZNF428, AHNAK, PPP1R2, PSMD1, ERP44, SNX1, ACIN1, ACAA2, RPL39, DBN1, GOLIM4, DPYSL2, RPL14, JUP, UCHL1, B4GAT1, SPTBN1, SAP30BP, LGALS3, APOA1, CD59, CDC42, SDHB, CSRP1, UBA6, VWA5A, HNRNPA0, STAM, TOM1L2, MRPL49, TPP1, CHGA, ATIC, PRDX1, CKB, CHGB, NCAM1, MAOA, NUCB2, TAGLN3, ANP32A, RAB14, TSSC4, ATP5PF, CZIB, PPA2, FLNC, ZCCHC10, FHL1, PRKCSH, TXNL1, DBNL, SRI, HNRNPDL, EPB41L3, TPM1, BLVRB, MEIS2, MYL6, HNRNPF, SETD7, CTTN, SRP9, CALR, RPL11, DCN, TNPO1, SF3A1, GOT1, RPS25, LGALS1, ALDOA, CCT4, ACTBL2, PDIA6, TKT, ABI1, GSTP1, RTRAF, RAB33B, RPS14, MAT2A, SELENOF, CLTC, SERPINH1, ERP29, DYNLT3, PCSK1N, SCG2, MCFD2, A2M, PNP, TUFM, NPDC1, CCDC47, CTSL, GSDMA, DCTN2, NFU1, CCT8, DDX39B, SUCLG1, HIBADH, GOT2, PITPNB, RPN1, GNB1, ACADVL, ANXA11, PKP1, LAMTOR5, APOO, SUMO1, EIF4G1, INA, PPA1, SRSF5, CKAP4, VDAC1, DYNC1I2, G3BP1, UQCRH, DBI, EIF6, NCEH1, KRT6A, PDIA4, HNRNPA1, PACSIN2, AKR1B1, FGA, POF1B, SAFB2, HNRNPH1, NOL3, SLC18A2, BIN1, ATP5PO, RPS7, CNPY2, EEF1B2, LRRFIP1, RPS15, PPIB, API5, HSPA5, SPTAN1, PGAM1, RANBP1, CCT6A, PGRMC1, PTBP1, NEFM, RPL37A, ASAH1, TUBA1A, NDUFS4, NIBAN1, PREP, SGTA, PNN, SRSF2, SF3A3, DDX1, GOLGA2, RPS4X, DYNLL1, METTL3, DDRGK1, YBX1, YWHAB, RNH1, ENO3, HNRNPU, EIF3I, GOLM2, TUBB2A, DYNC1H1, PPIA, ACTN2, P4HB, PARK7, SYNCRIP, DDX5, SASS6, RPLP1, HMOX2, FASN, VAT1L, DBH, VIM, DSP, TTLL12, RPS27A, ITGB1, LMAN2, RABEP1, RTN4, CYP11B1, SCG3, FKBP5, HSPB1, COX5A, ARG1, HDGF, VAT1, NDUFB10, APOB, NASP, RPL13, PSMD2, DNAJC12, HSPA4, TMX4, PGK1, ASPH, KTN1, SLC25A4, KRT76, ILF2, RAB3C, ZCCHC17, RPL23A, SOD2, MIA3, UNK, PA2G4, UQCRC2, TGM1, APEH, H1-3, TRIM28, AAMP, PCSK2, PPP1CC, RPL30, MAPK1, ANXA2, CST3, ACTN1, CDC37, SEC62, RPS16, APOA2, CAMK2B, CYC1, NQO2, PLEKHA5, RGN, ZCCHC8, CCDC91, ECHS1, BANF1, CAMK2D, C1QBP, UQCRC1, NME2, CIAPIN1, ALDH9A1, H2AC20, VGF, PPM1E, CNN3, KNG1, COX5B, ALDH2, RPL8, HSPD1, TPM4, SCG5, RPS19, CADPS, RPS26, SCRN1, NUCB1, H1-0, IDH1, PSMC3, EMD, PSMA6, PSMD4, KRT4, PNMT, FLNB, ACTB, SCIN, APP, DHX9, MAPRE1, PSMC4, MFAP1, UQCRFS1, CAPNS1, DCLK1, RBM3, EEF2, CIRBP, VWA5B2, PENK, RBBP4, RPL18, SOD1, CPD, SPAG9, PITPNA, RPLP0, RHOA, AAMDC, PYGB, NUCLEOLIN, PSAP, RTN1, UCHL3, RCN3, TH, PGM2, PSME1, NDUFS8, COX6A1, KRT15, RPS18, RTN3, LAMP2, SQSTM1, COL1A1, NAP1L4, MAP4, SKP1, HNRNPUL2, HNRNPA2B1, IQGAP1, TAGLN2, PGD, RPS24, ACLY, POR, RTL1, NPM1, CANX, AFP, SNCA, ACAT1, ATP6V1G1, TRAP1, YBX3, CSN1S1, ENO2, RPL10A, ATP6V1B2, PFDN4, CAVIN2, EIF1, ANP32E, HSP90AA1, HEXIM1, GOLGA4, RPL5, PRPS1, ANXA6, EIF5A, EZR, HP1BP3, HNRNPL, MT-ATP8, PABPC1, CSNK2B, GOLGA3, TPM3, COPB1, RAB1B, PEX19, RPL17, CNTFR, TXNDC5, PSMB1, SH3GLB2, DNAJA1, MIF, GDI2, GNAS, SSR4, MAP1A, ATP5F1E, PFN1, CHMP4A, RPSA, KPNB1, RPL36, AHSG, FIP1L1, GCSH, PRKCA, GSTA1, EMILIN1, RCN1, TGFBI, GAL, CBX1, NACA, NUMA1, CDH2, CNDP2, RPL19, RPS12, LZTFL1, TNFRSF6B, HSPH1, FTH1, NDUFS6, UBA52

Column: ANIE-64-e202510412-s005.xlsx-B1-gene_name
Genes (1850): PLEC, CEND1, FAM114A1, MLLT11, APOC2, FBXO3, CSN3, HIBADH, AKR1B1, RBM25, DBN1, SCYL1, WAPL, WAC, FAM163A, RAB3A, TPP1, ERLEC1, PEF1, FARSA, FN1, SKIC3, TXNDC15, GABARAPL2, TPD52, TUBB6, HEATR1, CAST, NIPA1, ABCD3, PPIB, RPS3, PML, YIPF3, RPL23, DDX1, SERPINB13, PFAS, SORD, AS3MT, APOA2, ALDH1A3, NMT1, CAD, ZC3HAV1, MSMO1, NCBP1, DYNC1LI1, ADH5, SRRM1, APOL1, LRP1, SULT1E1, CUL2, PDIA6, HSD17B4, MFGE8, RPS21, EEF1D, TUBB, PSMD11, CSRP1, MARS1, SSU72, HSDL2, SF3A1, ANO6, UBA5, GET3, TXN2, APOM, CRKL, OCIAD2, TSPAN6, SF3B3, CSRP2, CKAP4, PEX19, SRD5A1, HNRNPA2B1, MYL6, GRIPAP1, IPO11, HNRNPA1, PRDX2, OGDH, TTLL12, RCN1, RPL31, CAPZB, XPO1, CTNNA1, HP1BP3, SEPTIN10, PEX11B, MYL12B, MPZL1, KRT13, TRAPPC10, DDAH1, SF3A3, NPTX1, SEPTIN2, ELP2, LPCAT3, DIP2B, COX5A, DHRS7B, STAT3, MYL1, SF3B4, PI4K2A, ACTB, SNRPD3, GMPPA, NAMPT, TMPO, PRKRA, USP5, SLC25A4, NDUFS8, GTF2F1, REEP5, PSMC2, SEPTIN6, ETF1, EPB41L5, CNTN1, ACBD3, MRPS35, ITM2B, TPM4, DHX15, PITHD1, DNAJC7, VPS51, PRCC, HDGF, CCT8, HAGH, DFFA, LY75, RANBP6, MRPL39, WNK1, RTN4, PRPSAP2, COPS5, AK4, CPT2, HGS, RNF113A, SKIC2, CRABP2, DLD, APOA1, SEC61A1, MAP1B, RETSAT, G6PD, RNF214, CST6, EFL1, MAP2, PRNP, MAT2A, TM9SF1, SYVN1, PHB2, C4A, CDK5, ARMC6, HEBP1, RGN, SH3GLB1, PTRH2, GOLGA4, ABI2, PKM, PFKP, GRWD1, EWSR1, UGP2, ABCB1, CYB5D2, DHRS7, HNRNPH2, PPP2R2A, APOE, EEF1G, TMEM63C, NDUFB9, SGTA, FKBP1A, AHSG, F13B, RTL1, TXNRD2, NACA, LGMN, CNTFR, ARMC10, RPL28, GANAB, C3, NME3, DPYSL3, SUN2, RBP4, GART, SIGMAR1, CASZ1, CYP51A1, GCC2, FUNDC2, WASHC5, DSG1, ALDOA, LTA4H, ADD3, MOV10, CNN3, AGPAT1, PYGM, MDH2, MOGS, CCT5, RPL6, PSMD8, POLDIP3, COL1A2, GPI, YIPF5, PDIA4, CETN2, APOB, CLTA, CCDC91, MYCBP2, PPID, IARS1, KPNA6, BRI3BP, CYRIA, RPS17, HSP90AA1, NDUFV1, PSMC4, LUC7L, NAPB, BABAM2, CCN1, H1-10, KPNA1, ECI1, MANF, OGA, NDUFB10, TOMM70, MOB4, EIF4G3, CAPRIN1, RPS15, PLAT, KANK4, FDPS, RAD23A, HNRNPUL1, PYGL, TAPT1, DDX19A, TUFM, CAPN1, EFHD2, PAM, PDS5A, TUBA4A, RAB3C, DDAH2, ATL3, PPP1R9A, HNRNPK, CCDC47, TRAP1, ZNF428, CTSF, ACTBL2, SAFB2, TCN2, PREPL, TESC, SF1, NEFM, NUTF2, RUVBL1, GLG1, ACSS2, SART1, TBL1XR1, APLP2, CZIB, VPS35, ZEB1, LYSMD2, UQCRFS1, WDR1, CCAR2, LIMA1, TKT, YIF1A, EIF1, SSR4, EMC1, MTCH2, RPL15, ZPR1, SLC41A3, SNRPF, FNTB, ACSL3, DDB1, RPN1, PHB1, TOR1AIP1, PPP1R1B, PTTG1IP, RTCB, L1CAM, NDUFA5, YBX1, GNL1, NCEH1, TPM1, RBKS, ZW10, NUP155, HSD17B12, TRIM28, RNF170, EPB41L2, COPS8, HNRNPF, GOLGA5, RMDN1, RPL30, PSMD12, SSR1, UCHL3, RUFY1, TPT1, ELP1, RACK1, MEPCE, ZCCHC10, P2RY12, CLPTM1L, CNOT1, TXNDC5, EBP, NAA10, ALDH1A2, DIRAS3, SSRP1, SPON1, DDX31, FKBP9, FTH1, PRKCSH, SLC38A11, PGAM1, PLG, PURA, EPS15, TAGLN3, RNF181, ZDHHC20, A2M, SKP1, MTCH1, PKP4, HIKESHI, SULT1A1, SRSF2, UBR1, GMFB, NASP, BET1, SRSF6, ACO2, TTC19, CDC50A, ATOX1, RRP12, ACSS3, CDC37, RPL27A, PRXL2A, AKAP9, ATIC, HSPA6, HNRNPU, STAU1, ALDH7A1, FAM169A, DBI, TARDBP, EIF2S2, SMS, FLOT1, TM9SF2, SPAG9, WDR7, COXFA4, ALG1, HSPA9, ATP5F1C, EZR, CHMP5, UBR7, PLIN3, CNIH1, SEC23A, RPS27, SIRT2, SERPINA1, PSMA6, RHBDD2, PGM2L1, FBL, PCCB, MIOS, DDX39B, UBE2L3, CDC42EP4, CYCS, ZFR, TFG, PSMB5, ACTR2, UBA6, FKBP5, HSPA4L, BCL2L13, GPX4, ACSL6, DNAJC13, ACADVL, BICD2, ATE1, GLRX3, C1QBP, STOM, EIF5A, TXNDC9, BRCC3, ILF2, DBH, SARNP, CIAPIN1, SLK, AGO2, XRCC5, DPP3, ACAA2, ALYREF, SERPINB6, RIF1, USE1, SNU13, ATXN10, ATP5PF, CYP11A1, ALB, PSMB1, ALDOC, TIMM8A, RPL12, CRAT, TFAM, PTGES2, UBAP1, SLC2A13, GOLGB1, PSEN2, PSMB10, NUCKS1, TMEM11, GHITM, HK1, ATP1A1, TPM2, HSP90B1, ACTN4, MIF, TSC2, GSTP1, NOC2L, AGL, LYPLA1, TH, SQSTM1, TUBB4A, HNRNPDL, RPL19, CD302, PSAP, ARL6IP5, COX6B1, HMGB1, DOCK10, H1-0, GFPT1, PELP1, PPIL4, PLOD3, COPS7A, CNPY2, IDH3A, CUL4B, RGS10, SOD1, MTX2, NDUFS1, PGRMC1, CAT, FBXO2, GTF2B, KRT6A, CLPP, FAM120B, AIP, ALDH2, SERBP1, LGALS1, MANBA, IFITM1, EIF5, SOD2, MON2, TTC1, ECI2, PALM, DSTN, SELENOF, POR, WTAP, DDOST, RPL24, SPTBN1, PMPCB, ZDHHC6, ALDH18A1, NDUFA8, PDXDC1, UQCRC2, UBR4, TXN, PRDX6, HEBP2, SLC16A1, TNPO2, PPM1G, VCP, TMED10, PGP, CBX3, TSLIG3B, LCLAT1, NLRX1, RPL27, SFPQ, BORCS6, LRPPRC, UCHL1, LRP11, FAM162A, PRPF40A, PLPBP, RANBP2, PFDN5, KPNB1, LEMD3, FXR2, DAD1, CYP21A2, ARPC3, RPL38, CDH1, TM9SF4, KPNA4, TUBB2A, PSMB6, RPL13A, MACROD1, SSB, SRSF5, TMF1, CD58, LETM1, CYB5R3, DEK, FADS6, MACF1, TSC1, TRMT112, RPS29, ADAM22, HSPA5, CCS, TMEM63B, CKAP5, G3BP2, STIP1, RBBP4, PRAF2, TOM1L1, CDS2, YBX3, EIF2A, SCARB1, ZC3H14, EIF4A1, PSMA7, MXRA7, ALG10, STAM, DCXR, LXN, KRT4, NIBAN1, CDSN, RBP1, ELAVL1, ATP5F1D, PSMG1, VSNL1, LAMTOR2, WBP2, GAPDH, MAT2B, HMOX2, SEC63, RPL5, LMNB1, HGSNAT, ANKMY2, GPD2, CYB5B, BAX, CNPY4, MCCC2, NME2, LASP1, NHLRC2, EIF4E, TXLNA, PHPT1, NECAP1, RCN3, PSIP1, DNAJC12, RBM3, TMED8, RTRAF, AAMP, GBA1, SUGT1, RNASET2, SLC7A14, SND1, PABPC4, NRBP1, ISY1, BROX, MAPRE1, GGACT, FAM177A1, PIGG, PPM1E, HPRT1, SMPD4, ENO3, TMEM106B, SURF4, PCBD1, UBAP2L, CTNNB1, PTPA, SNRPC, RPS2, NCOA7, NHERF1, ERP44, GFRA1, DHCR7, NUMA1, CELF1, ASL, TPP2, MECP2, TMEM43, CBX5, PPME1, RBM10, PIGN, FLNC, BYSL, KLKB1, PGM1, SRP72, SLC25A10, IRGQ, NPY, DENND5B, RPS7, ATP5MF, PSMD6, TRIM16, MATR3, DYNLL1, SRRM2, MAPKAPK3, TCP1, ACTN2, CYP20A1, SPOCK2, ADD2, NFU1, FDX1, TJP1, NUP107, HOOK3, MAP1A, NDUFAB1, JUP, SNX18, MAPK8IP3, BIRC6, NFS1, DYNC1I1, RPS5, QDPR, ACAT1, PPP4R2, SHTN1, GALNT2, AKR1A1, CTNNA2, GTF2I, KLC4, DNAJA2, ELMO1, PSMC3, CRABP1, PTGR2, IMMT, CAPZA1, SLC44A2, SLC44A1, VKORC1, TMEM208, OLA1, GPAT4, M6PR, CRMP1, TNPO1, ABAT, GRAMD4, PABPC1, METAP2, DES, IQSEC1, NDUFA7, PTDSS1, DNPEP, NUCB1, FNDC3A, GJA1, PBRM1, PDAP1, ARF4, ELOC, EIF6, SYNPO2, AK1, SUOX, EIF4G1, APOC4, CLCC1, DCAF1, CDC42, UBXN4, PGK1, LDHAL6B, PDLIM1, RPS24, RPL7A, PTPN9, NDUFA2, CRTC1, PFDN4, CANX, VDAC2, PRDX4, RCN2, MTHFD1L, P4HB, LGALS3BP, ARPC1A, CLU, TM9SF3, OAT, AARS1, PSMA3, SQOR, RAB7A, NOP56, SRPRB, RABGAP1, TACC1, MAP7D3, PLEKHA5, ATP5F1A, CYLD, SLC35G2, SF3B5, TM7SF2, HUWE1, HSPD1, OSGEP, ANP32A, XPO5, USP14, CTPS2, RPS11, SLTM, GSTA1, PITRM1, PCSK1, UQCRC1, GCN1, TXNL1, SS18L1, DPM3, HNRNPH3, PRPSAP1, TOR1AIP2, ALDH9A1, SEC31A, ARG1, UBA2, EPS15L1, HBB, TPM3, AHCYL1, ATP2A2, MAOB, NQO2, NDRG1, EPB41L1, RPL11, RBM4, COPS4, COX4I1, GOLIM4, RTN1, TALDO1, PSMD3, SRSF1, FAM120A, IPO8, HNRNPD, NUCB2, FAF2, ATP5PB, DOCK7, GLRX5, ACIN1, HSPH1, SCCPDH, PRDX5, SCRN1, RPL18A, SPTAN1, OXR1, PHGDH, RNH1, TSPAN7, RPS27A, HADHA, FBXO22, TMOD3, ENTPD3, PRKCA, SLC24A2, RAB18, CHD4, EPM2AIP1, CAVIN2, RTF1, RSF1, ATP2B1, PPP6R3, EEF2, ANP32B, DHX9, NIPSNAP1, ADAM10, FHL1, SLC25A6, ATP7A, HACD3, FASN, ENO1, MARCHF5, PRUNE2, NES, ILF3, GHDC, SRRT, PRPF6, VPS37A, PGLS, CLASP2, SRSF7, RPS23, NUP88, NNT, ZCCHC17, RFX5, NDUFS6, PSMA2, ZC3H18, PLP1, SERPINH1, ALDH16A1, GPAA1, COL1A1, SPCS2, SH3GLB2, HNRNPA3, H2AZ1, COX5B, USP9X, RPS4Y1, TAF10, EMC4, PCYT1A, TMEM201, MAP1S, MPZ, PTPN23, RER1, SLC35B2, IGF2R, SEPTIN9, FKBP15, APEH, HM13, RARS1, HSD11B2, AHCY, THNSL1, RHOT1, DCTN2, HTRA1, H2AX, TMEM51, CKB, TMBIM1, NAP1L1, FLOT2, CFB, APH1A, DDX6, DPYSL2, EIF3I, APOD, PSAT1, PPIL1, SEC61B, MLEC, TGM2, PXN, OSGIN1, FLNA, SAP30BP, CS, EMD, CCT6A, PFKM, NUDC, G3BP1, CSNK2B, MAPK1, IGFBP3, GLS, SNRNP70, PPT1, CFDP1, USO1, OXSR1, SLC25A3, HNRNPUL2, CALR, GPALPP1, GLIPR2, LPGAT1, MYH10, PTGES3, CSN2, SUMO2, LMAN2, TOLLIP, NIT2, SUN1, CYP11B1, LETMD1, CCN2, RETREG2, ATP2B3, HSPB1, TBCB, SYNJ1, SEC61G, TAGLN2, PSMD2, EPRS1, CDH2, FAM162B, DDX46, SFXN1, TUBB3, HSPE1, EIF4H, SEC23B, PCMT1, RPLP1, DST, EDC4, BCAP31, AP1S2, SNAP91, DCN, SERPINI1, SEPTIN7, CLGN, XKR7, MGP, VSTM2L, PSMD9, RPL8, FKBP4, ITGB1, NAE1, ADM, RPL35A, PTPN12, SNAP25, BRD7, SEPTIN8, RPS9, CSTB, ZDHHC2, PTPRN, HDDC2, UBQLN1, AIMP2, ADD1, CHGB, MCM6, DCTN4, ETFB, ACTN1, COX15, PAIP1, KHSRP, LRRC8C, TIMP1, GMPS, SELENBP1, SLC18A1, TOM1L2, RUFY3, QPRT, TRIP11, NPDC1, NR3C1, ALCAM, TUBB4B, HMGN4, CARS1, PPA1, PCCA, ESD, SF3B1, CTTN, RHOA, NEFL, SCN2A, APEX1, FECH, NEFH, SHMT2, ALDH1B1, JSRP1, ZC3HC1, LRRC66, MMS19, PLS1, AGTRAP, CD46, RPS6KA3, TBCD, DCTN1, RANBP3, PAK3, HMGB2, RPS14, UBTF, CCAR1, TMX3, UBE2V2, LDHB, AMPD2, MAP6, SEC62, RPS19, MINDY1, SCIN, IPO7, CCT3, ACYP1, TKFC, RPS8, DDX17, NSFL1C, RPSA, HINT1, PSMD4, SLC29A1, CNP, BASP1, GOLGA3, EI24, UCHL5, ABHD12, CD151, SEC13, GRN, PRMT1, UBE2N, SLC4A1AP, TDRKH, ATP13A1, MAP4, HINT2, CHCHD3, ECHS1, ITGAV, ENO2, NAP1L4, GLOD4, ATP1B1, ARPC5, CAND2, RELL1, SUPT16H, EPHX2, ASAH1, PPIA, EMILIN1, SCARB2, FKBP11, ERP29, CAMLG, CERS2, STT3A, SEC16A, TMCC3, EXOC2, VIM, CADM1, TBC1D4, PDHX, RUNDC3B, CRYAB, CORO1C, IARS2, MVP, PRDX3, SGSM2, FDFT1, SERPINE2, RETREG3, PFN2, C4BPA, SVIL, PRUNE1, CD59, GAP43, HNRNPL, RPL14, MRPL41, DMXL2, PCNP, ACTA1, PEG10, AFP, HSPA1A, NOP58, BIN1, FLNB, MPI, RPL18, ANO10, PPP1R2, DCPS, ACLY, MPST, ALDH3A2, FKBP8, NRP1, KPNA2, BCKDHA, SNX3, NUFIP2, SLMAP, SARS1, PENK, DKC1, CRELD2, PDHA1, COPS7B, WFS1, LRPAP1, RAC1, IPO5, CLIP1, ACP1, XPO7, TMEM254, MCFD2, PTPRN2, DNAJC10, PNMT, TMX1, MAGOHB, EPB41L3, DDX5, HARS1, SCG5, WARS1, GRB2, MESD, GATD3, NDRG4, PAFAH1B3, CNDP2, GRPEL1, RPS10, DNAJB1, FH, SMARCE1, AVEN, TGM1, MIA3, OXCT1, HNRNPH1, NCDN, TMEM245, AMPD3, PBDC1, PFDN1, LMNA, NQO1, U2AF2, ASPH, NUP205, EMC6, LSS, USP7, HSPA1B, SAE1, MT-CO3, HADHB, EEF1A1, MT-ATP8, PYGB, PHYHIPL, ST13, ETFA, FKBP7, GNPTG, CSE1L, DARS1, CTNND1, CMTM6, VTN, HEATR6, TIMP3, IDH2, IST1, PRDX1, NENF, ACTR10, ARMCX3, RPL10A, GORASP2, KTN1, EIF3G, HSPA2, PRPS1, HNRNPAB, LANCL1, H3-5, GMPPB, GLMN, ZCCHC8, TMEM65, MDH1, COX7C, NCAM1, HRH1, PCDH1, RPL13, TMED1, NUP98, MYO6, CALU, RPS20, TUBA8, TCOF1, SERPINC1, EHD3, ECE2, TPI1, RPS27L, WDR44, TMED4, MSRA, INTS3, UBE2R2, TOMM7, EIF3E, TMX4, BAG5, EIF3L, HEXIM1, FUBP1, UBA3, GPD1L, CST3, PPA2, CYB5A, UBE4A, MGST3, CMBL, BUB3, ERO1A, PA2G4, PAICS, GSPT1, SDHB, HDAC2, ADAR, COX7A1, AKR7A2, SUCLG2, ERMP1, CAMK2A, TMEM109, MYO18A, EPN2, THEM6, ADSL, GOT1, RTN3, STK4, PPP2R1A, GSTM1, PAFAH1B1, TLN2, CD2BP2, LMAN1, TAGLN, DRG2, RPL22, PTGR1, DAG1, NDUFV3, ERH, EIF3B, DDC, APRT, ECPAS, UBE2D2, HSP90AB1, POLR2I, DIABLO, CYRIB, TNFRSF6B, ETHE1, INA, TBC1D5, DMD, TMOD2, PPP2R5A, TP53BP1, MTHFD1, MTDH, RMDN3, CDC34, FBLN1, QARS1, UQCRH, GMPR2, CAPNS1, EHD4, OPA3, PSMA5, COX6A1, ZMPSTE24, RPS13, DCPH1, PARVA, LRRC59, TXNDC17, CADM3, LAP3, GOLM2, CYC1, PCID2, ME1, MACROH2A1, CYFIP2, CD81, HTT, THOP1, PCSK1N, PSME2, CENPV, PDS5B, DENR, RDX, GAL, NDRG2, ADNP, B4GAT1, SEPTIN11, FBXL20, EEF1B2, PDLIM5, CYB561, TPD52L2, USP24, SNX2, NONO, SNX1, SRSF9, ARSA, FLII, KIDINS220, RPL17, TUBA1A, ANXA7, CPNE3, HMGCL, SMARCA5, RPL36A, KIFBP, CMAS, KDELR1, CCT2, KHDRBS1, VBP1, PTPN11, XPC, STAT5A, NUP93, SRSF3, PCSK2, THBS1, RPS28, DLST, BCAM, SF3B2, KIAA0513, RPL4, PRPF8, SLC35E1, FIP1L1, DNAJA1, AGT, PCBP2, RPS3A, ALDH5A1, MADD, IQGAP1, SDF4, MTX1, ARMH3, SYAP1, STIM1, QSOX1, B2M, SRI, CORO1A, CD99, PPM1B, PFN1, VAT1, ALG11, NPC1, ELAPOR2, ITIH2, ARIH1, LANCL2, TTR, TLN1, CEP72, MTREX, HSPA8, PSME1, RPN2, PKP1, NSDHL, PACSIN2, HNRNPM, BLVRA, PARP1, SCG3, NPM1, ABCF1, TMEM33, TXNDC12, EIF4A2, H1-3, PCNA, ARPC1B, RBMX, SSBP1, PGRMC2, DKK3, PLP2, SGPL1, BAG1, PEBP1, IPO13, ACSM1, CTNNBL1, VDAC3, CTSD, SNX5, PGAP1, SET, EIF5B, OPTN, RBBP7, MARCKS, PSMD13, CFH, NHP2, NDRG3, KRT76, CFAP36, STOML2, EPN1, ARPC2, PNP, SAFB, SDHA, STRAP, FETUB, ATP13A3, EIF3D, CAPN2, TOM1, PSMC5, PSMD5, CYB5R1, MAPK3, VDAC1, PPP1R12A, AFG3L2, CHMP4A, SLC30A9, BPNT1, VARS1, SLC8A2, RAD23B, ATG3, RBM8A, SCO1, PALM2AKAP2, ITIH3, EPHX1, CNBP, OS9, CYP27A1, MAPRE3, ETFDH, FERMT2, EIF1AX, BOD1L1, GSTM3, NUCLEOLIN, RPLP2, CPE, CASD1, SLC75A1, MBP, CFL1, CTBP1, DPY19L1, ATP2C1, ALG2, LZTFL1, GCSH, CRELD1, RPL10, CYP17A1, PHAX, ZRANB2, LARS1, SEC61A2, ENG, PPP6R1, PIGS, GOLGA2, FDX2, RNPEP, AKT1S1, UBA1, HYOU1, DYNC1LI2, EIF2S1, RPS18, CNOT12, DYNC1H1, BLVRB, VCL, CLPTM1, CUL5, SNRNP200, CAP1, PSMA4, ABCB8, KNG1, SUCLA2, APOC3, RPS15A, AGPAT3, PSMA1, RIMBP2, PDCD6IP, LDHA, YY1, NADSYN1, TNPO3, PFKL, AIFM1, EIF4B, ATP5PO, PCBP1, DNAJC5, KDELR2, SCP2, ERGIC1, PEX14, CD44, MEIS1, EEA1, TIMM50, NARS1, EEF1AKMT1, STK24, PDHB, NOL3, MTPN, IPO4, WDR77, CTSL, PBXIP1, DYNC1I2, FIS1, LSAMP, PRXL2B, SAAL1, PYM1, NAA15, ACADSB, TSG101, PSMD1, TSSC4, RPS12, RPS6, HSD17B10, PDIA3, HDLBP, PNN, SMARCC2, RPS4X, APOO, CCT4, PSMC1, LEMD2, PDXP, GOT2, GSPT2, NANS, ATP1A3, PGM2, ATP5ME, TAF15, RPL7, CSN1S1, EFTUD2, HSPA1L, STRBP, HSPA12A, DBNL, FXYD6, COPS2, ATL1, DYNLT3, CYB561D2, IDE, RPL23A, POSTN, SMG1, PRKACA, HNRNPC, AAMDC, RPLP0, TBC1D15, ATP5PD, MIA2, RPL32, YWHAQ, CEP170, ANXA5, EIF2S3, ATP5F1E, LCP1, RRBP1, CLIC4, TRIM25, COPS3, RBM14, VKORC1L1, CPD, NAA35, MYBBP1A, RPS25, IPO9, LRBA, TMEM14C, SYMPK, SART3, PTBP1, UNC45A, SH3BGRL3, IMPDH2, ACTR3, DLG1, PEA15, TECR, NPEPPS, FUS, NDUFB8, LMF2, TOE1, TNS1, LTN1, EEF1A2, F10, LNPEP, SAPCD2, MAPT, CACNA2D1, NELFE, CTSB, TJP2, ANKLE2, HSPA4, IDH1, DBT, ZNF326, PTK7, SUCLG1, CAND1, MAP2K1, STAM2, MSI2, TARS1, TSPO, NDUFV2, API5, PREP, LTBP1, SUB1, GBE1, CALCRL, PCYOX1, TMED7, LONP1, ALDH1A1, AK2, RPL36, TGFBI, TMBIM6, ZNF638, BCLAF1, MFAP1, DPY19L3, WDR11, PGD, FDXR, ANKH, STAT1, SERPINE1, OTUB1, LRRFIP1, ANXA6, TIMM9, CCT7, ATP5MK, PHIP, CALD1, AFDN, ERGIC3, PRKAR2B, ATP5F1B, LRRC47, F5, EIF3C, ACSL4, EIF3J, SARM1, EIF2B4, USP39, ARMCX1, LMNB2, PPP1R9B, RDH11, TF, CSNK1D, SH3BGR, TBL2

Column: ANIE-64-e202510412-s005.xlsx-B2-gene_name
Genes (1345): LIMA1, EIF5B, COX5B, AKAP12, DLD, IMMT, COPS2, PSMA4, TPI1, AKR1A1, ATG3, NCAM1, ARL6IP4, LMNA, CSTB, FBLN1, GRIPAP1, SULT1A1, GOT2, COPS4, BOD1L1, SH3GLB2, PLVAP, TPD52L2, KRT4, BET1, RABEP1, A2M, CWC25, BAX, GOLGA3, PRPS1, CYP11B1, CD59, SAFB2, GANAB, EEF1A2, TOM1L2, FAU, AFDN, GLG1, NCBP1, APOO, GFPT1, TH, SCFD2, SUN1, STAT3, GART, WDR44, TUFM, TKT, GOLGB1, NOL3, DCPS, CD63, PIGW, HTRA1, RPL9, APOD, TMED4, S100A4, CFB, DDC, PSMD7, CFL1, HSPD1, PSMC6, DPY19L1, ANXA4, RPS5, CLCC1, ERGIC1, CAST, MADD, QARS1, CDC37, TMF1, ADH5, ALDH7A1, SLC16A1, RGS10, CCT6A, MSRA, ERP44, IPO5, B4GAT1, PCCB, CARTPT, TMPO, SLC8A2, UMAD1, CLTA, MEIS2, TMX1, RPS4Y1, LAMTOR5, DDI1, SARNP, SPOCK2, LMAN1, SH3BGRL3, LMNB2, PGD, STT3A, SGTA, SCAMP4, RPL17, ALG10B, EIF3I, DAG1, VAMP2, RGN, ZMPSTE24, RPL38, RBBP4, NPDC1, CTSF, ACTBL2, GOT1, FIP1L1, HSD17B12, EIF1AX, ILF3, NCEH1, VAMP1, SND1, SLC18A2, COPZ1, AP2B1, LGALS1, ABHD12, ALDOC, TRAM1, MECP2, PTMA, ESD, RPS16, PPIA, PABPC1, DYNC1H1, TFRC, SDHC, PRAF2, COPS3, KHDRBS3, YWHAE, CTSD, ATG5, SFT2D3, VCP, PRDX3, DDX31, GLTP, HDGF, EIF3C, GRB2, CHMP4B, RPS8, MARS1, NSF, TXLNA, SV2A, CNOT9, TOM1, PEA15, C4A, CHMP4A, RPS15A, H3-3A, F13B, ARF1, DBH, DHCR7, UBA1, TPM2, FERMT2, UBAP2L, CST3, MAP1A, TMED8, RPL23, GNAS, FAM169A, CLTC, SYT1, FHL1, TM9SF4, APOB, GPAA1, TPPP3, AAK1, NCDN, RPL6, RPL26, MPZ, VAMP4, SAE1, SCARB1, ATP6AP1, HDGFL2, HNRNPH3, MTCH1, HEBP2, ANXA5, DHX9, HSP90AA1, YAP1, GLRX3, PTGR2, SNRPF, DNM1L, FAM120A, PARK7, EEA1, CAVIN2, LRRC47, STXBP3, NUP88, PAICS, TUBB3, GRHPR, RPS14, SLC25A3, RPL4, SAFB, NAE1, SCAMP3, CTSB, VSTM2L, EIF3B, DYNC1I1, TMBIM6, CNDP2, TM9SF3, LDHB, HNRNPL, PEBP1, PDS5A, SLK, MSN, USP5, MIA2, PPA2, EIF4G1, TCP1, RTN3, RPL7, TUBB2A, CD9, KRT76, TRIP11, SRI, ATP5F1D, HNRNPH1, PACSIN2, RUFY3, GAP43, ALDH1A1, MYH10, PI4K2A, COPA, ATP5PO, CIAO1, UBE4A, DCN, SEPHS1, EPB41L1, SCAMP2, MATR3, PFDN5, ATIC, PLAT, SCARB2, ZDHHC20, ELAVL1, RPLP2, CCDC91, GATD3, ARHGAP1, CCN2, ENO3, RPS20, NEFL, HIBADH, VAT1L, LRPAP1, TKFC, RPL28, VGF, LMF2, ARHGDIA, SLC44A2, JUP, EPHX1, NEFM, LGALS3BP, SEC62, CAMK1, GSTP1, RRP12, STK26, ANO6, CTTN, RPL22, PCMT1, DKK3, CNRIP1, FAM162B, NDRG1, VPS37A, RSF1, RCN3, SNCB, CAPNS1, H1-3, MAP4, GADD45GIP1, SNU13, HNRNPF, RAB5B, ABCB1, PRCC, SOD1, RBP4, XPO1, SCN2A, ATP2B4, TMEM201, SYP, ATP6V1E1, CRK, DEGS1, CYP17A1, TXN, UQCRC1, TUBA1A, ACSL6, DYNC1I2, TMEM63C, ADSL, TXNL1, YWHAQ, ARL6IP1, FKBP1A, GOLGA4, ACOT13, EPB41L2, PPP2R1A, PURA, SUGT1, DFFA, PTGES3, EIF3J, DES, MARCKSL1, PPP3CA, ITGB1, CAVIN1, CLU, HP1BP3, APOE, HNRNPD, REEP5, SGPL1, SORD, YWHAB, ARFGEF3, TMOD3, PLAA, FAM162A, CD44, GSDMA, KLC1, FKBP8, CAPN2, CCT8, SEC22B, CNN3, STX7, TIMP3, RPS27, RPS25, LANCL2, HSPE1, WAC, GAL, AHCYL2, DBI, ZRANB2, ATP5ME, NPEPPS, EIF4A2, TPT1, SHMT2, NASP, TSPAN13, SERBP1, SCRN1, MTPN, KRT13, TUBB4A, PPP1CC, RPL11, PAIP2, PPP6R1, HNRNPK, RPS17, SEC16A, RPL32, RAB37, RPS11, ATRX, SSRP1, GCN1, CARS1, GLOD4, EPRS1, MDH2, BIN1, EPB41L3, LANCL1, PPM1B, TIMM50, CS, HNRNPC, RANBP3, TBCD, HK1, SLC7A14, PRDX6, ERP29, PYGL, SERPINB6, GPD1L, SYNCRIP, CLIP1, CNP, PCSK2, XPNPEP1, LTBP1, MYL6, TJP2, FTH1, CBX5, RPL36A, EPS15L1, SKIC3, FDXR, ALCAM, GOLM2, GNL1, LAMTOR1, STMN1, CDH2, PPID, PTPA, ZW10, FDFT1, LY75, CNBP, ABI1, SCG2, RDX, RAB3A, CADPS, ANXA11, REEP1, MAP2K1, TPM1, PFN1, HINT2, SPCS2, C4BPA, COPG1, TPM3, DNAJC5, UBXN7, CSE1L, YBX3, PTPN23, MACROH2A1, COX7A1, ADD2, PML, DCLK1, ATP5MG, DDX5, APLP2, NONO, MARCKS, SF3B5, SRP72, PDHB, VDAC1, FAM120B, RETREG2, NUDC, OPTN, SCFD1, EEF1D, MYL12B, RAD23B, SCAMP1, MT-ATP8, CD46, RAB27A, FGA, PEX11B, PRXL2B, NPTX1, NUCLEOLIN, PPP6R2, UQCRC2, HSPA1A, FH, SUMO2, RPS24, CHGB, PFKL, PGM2, MYO6, UCHL3, PSMC2, DDX39B, B2M, RPS13, RTL1, TM9SF2, FKBP4, TAF15, CYP21A2, INPP5E, VAPB, EMD, MTCH2, CCAR2, ATP2A2, CD81, PSMC4, ENO1, PPM1G, DARS1, MCFD2, RAC1, HSPA1L, CMAS, OLA1, LRPPRC, LAMP2, RETREG3, CERS2, SULT1E1, PCBP1, SRSF3, PDIA3, CDC42, CAND1, HNRNPA3, SNRNP70, MFGE8, G6PD, PPP1R9B, SYT5, HNRNPM, DNAJC12, NUCB2, PDLIM5, TCAF1, PSMD12, PGM1, GNB1, SDHD, SRSF6, SERPINH1, ATXN10, HNRNPA2B1, RAB14, DPY19L3, NME3, WTAP, SLC6A2, EIF3G, PRKRA, VPS35, GSTM1, PRDX5, CNPY4, PFKP, ECI2, DCTN2, ENDOD1, SQSTM1, NUMA1, COPB2, CFH, TMBIM1, ZCCHC8, RPSA, RFX5, NUP205, GPALPP1, RPL35, FASN, ANP32A, SUMO1, ETFDH, RHOA, RPS27A, VWA5A, COX6A1, TAGLN3, TPM4, RRBP1, RDH11, VCL, SDHA, SCIN, HADHA, HEBP1, RPS26, MAP2, NSFL1C, DDRGK1, ARMCX3, RPL3, ATP1B1, FOCAD, USP9X, DYNC1LI2, RCN1, RANBP1, YTHDF3, TSPAN7, VPS26A, DSTN, SRRT, MACF1, USP7, HSP90AB1, PRKCSH, CNPY2, ATP6V1G1, MAP6, PDIA6, HOOK3, QDPR, PLEC, EIF6, CRACD, ARPC2, BTF3, RBM3, RPL5, CIRBP, NOP58, CD276, ALG11, PPM1A, SLC25A6, DNAAF5, PTGR1, SEC31A, RPL27, VAMP3, PEG10, CKAP4, EIF2B4, SMARCC2, KIFAP3, RPL39, TUBB6, ACSL4, ECPAS, ME1, PAIP1, EIF4G3, HACD3, VKORC1, STOM, SUOX, NDUFB9, TPD52, FECH, IDH3A, HDAC2, SPNS1, ARMC10, TLN2, COPB1, RPL31, CAP1, SF3A1, HMOX2, BNIP2, ATP2B1, GRAMD4, GPS1, APEH, SPTBN1, PGRMC2, EIF1, HSPH1, CYB561, HSPA5, H1-0, MLLT11, TP53BP1, M6PR, UBA6, TAGLN2, NUCKS1, RBMX, EZR, SERPINI1, PAFAH1B3, RCN2, SCO1, CFDP1, STIP1, LASP1, SARS1, MDH1, HSPA4, CANX, UBE2L3, ADPRS, ERO1A, CCT4, SLC25A4, NME2, EPM2AIP1, AMPH, EIF3L, MTX2, ITM2B, NPEPL1, CPE, RPL30, FAM114A1, METAP2, P4HB, SRSF1, EIF5A, RTN4, PSMA6, CD151, CKB, ASPH, RPL19, RPS3, POSTN, OXSR1, RPS18, PNMT, PMPCB, STAT1, HSPA8, RPS2, TVP23B, PDIA4, HSPB1, TGM2, COL1A2, ACTN4, SPAG9, LDHA, G3BP1, PRDX4, NUCB1, TECR, CSRP2, TIMP1, ATP5MK, CD82, HMGB1, SUCLG1, LRRFIP1, MYL1, PGAM1, IRGQ, GSTA1, AK2, FDX1, MYDGF, HSP90B1, DDX1, ASAH1, OGFR, PPM1E, WDR1, CYCS, RPL10, GSPT1, IQGAP1, NNT, HSPA1B, ACTR10, HNRNPAB, CYRIA, ANXA2, CHCHD3, AP1B1, RPN1, PTPRN, ASL, PSMC3, STX1B, G3BP2, ACTB, TMX3, HPRT1, SUCLG2, CYB5B, LZTFL1, RER1, RNH1, ORM1, KNG1, COX4I1, FLNB, AHCY, ACADVL, DDB1, PKP1, IDH1, RAN, CZIB, EPS15, PSMD5, ACTR3, CRMP1, NHP2, GMPPA, GPI, ERH, NDUFV3, EFTUD2, PDCD6IP, SERPINA1, SELENBP1, PCBP2, CSNK2B, MOV10, GRPEL1, MAOB, ANP32B, PNPO, AHSG, KHSRP, EEF1A1, DPYSL2, TUBB4B, TMEM43, SFXN1, RPL18, MAPT, RPS3A, VPS28, GHITM, PCSK1, HSD11B2, RACK1, SELENOF, H2AC20, TTLL12, OS9, RNASET2, TMEM109, FKBP3, SH3GLB1, SCG5, PRDX2, TXNDC12, NOC2L, PPIB, PSMD1, SIGMAR1, SOAT1, CDS2, ARL6IP5, GLIPR2, H2AZ1, PSMA1, GLS, EIF4A3, ILF2, DST, KPNB1, SART1, UBA2, CLTB, ST13, SEPTIN7, SRD5A1, MFAP1, PENK, SF3B1, MIA3, USP11, RPS15, LAP3, STXBP1, UQCRFS1, MAPRE1, AP2A1, MIF, CLUH, PSME1, ETFB, MAT2A, PREP, SLC44A1, SH3BGR, BLVRB, EEF1G, PTBP1, AKR1B1, RELCH, TRAP1, LRRC59, VIM, AP1G1, PPA1, CBX1, PIP4P1, OAT, RPS12, CACNA2D1, TBC1D4, GORASP2, HNRNPU, DSG1, AKT1S1, MOB4, FDPS, ACLY, ALDOA, CLASP2, SF3B4, SURF4, LETM1, CAMK2B, DHX36, THBS1, AIFM1, MYH9, CTNNA1, TOR1AIP1, SUPT6H, GDI1, PRKAR2B, NTAQ1, ACTA1, PCSK1N, ACAA2, ITIH2, TUBA8, SSR4, RAB3D, COX5A, DKC1, PCCA, PRDX1, AGPAT3, GOLGA2, DCTN1, UQCRH, NHLRC2, HRG, TRIM28, BANF1, GDI2, APOA1, RAB11B, ATP2C1, SRSF5, TALDO1, CAPZA1, PYM1, CALU, TLN1, ENSA, PPME1, TMED10, ATP5F1B, PPP1R2, PKM, DNAJB1, NDUFA10, YIPF5, P2RY12, EMILIN1, SYAP1, SYVN1, GPX4, BRI3BP, ILK, PSMD3, SARAF, NDUFA5, EEF1B2, NHERF1, PFDN4, NDUFV1, LGMN, ACBD3, SSR1, OSTF1, NEFH, SEC13, ALDH2, AAMP, SKP1, TPRKB, DBNL, RAB2B, CTNNB1, SNCA, YARS1, SCCPDH, SEC24C, TMED7, TXNDC15, NAP1L1, PSMD11, CHGA, YWHAG, PALM2AKAP2, NES, RTN1, NPY, PLP2, DPP7, COX6B1, SLC8A3, CCT5, COPS7A, RAP1GDS1, CNTN1, ZC3HAV1, ATP6V0D1, RPLP0, HIBCH, RTRAF, AHNAK, ATP5PF, LSAMP, RPL7A, TNPO1, STAM, PPP1R1B, HAL, RPL15, RAB7A, TXNDC5, MAP1B, METAP1, RMDN1, HUWE1, YWHAZ, MRPS18B, TUBB, CPT2, LTF, FUBP1, CAPRIN1, PGK1, CNOT12, C1QBP, GC, PA2G4, ATP5F1A, ABAT, HEXIM1, OPA3, PGM2L1, COPE, VAT1, RPS29, TUBA1C, ACOT7, DYNLT3, QSOX1, CALR, HOMER3, PAFAH1B1, LTA4H, HTT, EIF2A, COX7A2, ADM, PRUNE1, RPL23A, CTNND1, SRPRB, SDF4, NDUFB8, TOLLIP, ATP5MF, FKBP15, CISD2, RUVBL1, SLTM, PEX19, IARS1, PRPF6, CST6, SPTAN1, HNRNPUL1, PTGES2, NDUFS8, SLC2A13, HNRNPA1, CCT3, TACC1, TFAM, APP, CNIH1, DENR, ANXA1, ERP27, KIF5B, ACAT1, NAPB, EEF2, STRAP, RPL10A, KIF21A, YBX1, CAMLG, HNRNPUL2, PALM, SRSF9, ARF4, FKBP5, SF3A3, RAB1B, PFKM, FBXO2, STX12, UBE2N, ATP8A1, COL1A1, GAPDH, ATP6V1B2, CYP11A1, LMNB1, EXOC2, ATP1A3, HSPA2, SET, SSB, SOD2, CLGN, CAMK2D, PHGDH, DLST, PSMD2, SEPTIN9, ANXA6, MAPK1, KLC2, PPP6C, PFN2, PRNP, SPPL2A, CENPV, BCAP31, OGDH, USO1, ERMP1, PLPBP, ZDHHC2, KIDINS220, ARL3, LETMD1, PSMB1, PRUNE2, RPLP1, WASHC1, ARG1, RPS6KA3, SNRPD3, DYNLL1, EWSR1, CAPN1, BAG4, CPNE1, ECHS1, PYGB, GAPVD1, CSRP1, FLNA, GSTM3, GSPT2, EFHD2, ENO2, API5, H2BC15, SRSF2, EIF4B, AK1, SQOR, RIC8B, EIF2S1, HBB, ZNF326, NDUFS2, TNFRSF6B, ACIN1, DDX17, AFP, HYOU1, TGM1, EIF4A1, APOC3, TCOF1, LCN2, APEX1, PHPT1, YWHAH, CAMK2A, ATP6V1A, PGAP1, PDHA1, RBM8A, PSMD4, MAP2K4, ALDH3A2, SEPTIN2, RPL13, CCT7, RAB3C, APOA2, HSPA6, TBCB, HSPA9, KPNA6, HNRNPDL, MGST3, RARS1, TMEM106B, INA, NAP1L4, PRKCA, DYNC1LI1, PPP1R9A, PBXIP1, BASP1, DPYSL3, PTPRN2, ACTN1, DBN1, LMBRD1, KANK4, NACA, LAMC1, CIAPIN1, RANBP2, NUTF2, TSSC4, RPL12, ADD1, NPM1, APPL1, MRPL49, OTUB1, TMEM245, PSAP, VTN, ATP5PD, MSMO1, ATL3, EXOSC9, CYC1, MMS19, HNRNPR, UBXN4, APRT, KRT6A, PNP, LONP1, RPL27A, UCHL1, VWA5B2, MESD, ATP7A, SFPQ, STIM1, KIF5C, FKBP7, RPS19, IGF2R, TPP1, STAM2, RPL8, ATP6V1H, SSBP1, MAPK3, ATP1A1, ATP6V0A1, ZNF428, NAPA, KTN1, GCSH, GNAI2, U2AF2, KHDRBS1, AKR7A2, LGALS3, SNX1, CYB5R3, CCDC47, IARS2, VDAC3, RELL1, NIBAN1, MANBA, CCT2, ESYT2, CTSL, PAK3, GPD2, RHOG, DSP, LCLAT1, COXFA4, PGRMC1, ISY1, VSNL1, DNAJA1, ALDH9A1, DHRS7, S100B, SMARCA5, PNN, ETFA, LMAN2, MTDH, VDAC2, PHB1, CDC50A, ITGA1, PCBD1
